Paper: PMC12630862
Source: Rummagene, which extracts columns of genes from supplementary tables. Genes are given as human symbols even where the study used another organism, and not in the table's order.

Column: 41467_2025_65030_MOESM4_ESM.xlsx-Figure_6d-display_label
Genes (5): SLC25A1, ATP8A2, MTG1, PLAC8, TSPAN7

Column: 41467_2025_65030_MOESM4_ESM.xlsx-SI_Figure12-File
Genes (7): G3BP1, FUS, HSPA1A, NPM1, DDX4, HSPA8, TARDBP
